Gene lists read by software from the paper's tables and supplementary files (Rummagene). Names were converted to human gene symbols, whatever the organism studied; row order is not kept.

Genes (14): ATP5PF, CD80, ENPP3, F10, F11, F12, F2, F3, F5, F7, F8, F9, NDUFA2, PLEKHM1
Column: Data_Sheet_1.docx-2-Position_1
Caption: atzF, trzN, and trzD. The primer pairs used in this study were described in **Supplementary Table S2**  Click here for additional data file

Genes (15): BAG6, C12orf57, C2, C3, C4A, C5, C6, C6orf47, C7, C9, CLIC1, GPANK1, MSH5, PRB3, WHR1
Column: Data_Sheet_1.docx-2-Position_2
Caption: atzF, trzN, and trzD. The primer pairs used in this study were described in **Supplementary Table S2**  Click here for additional data file

Paper: PMC9846760
